Gene lists read by software from the paper's tables and supplementary files (Rummagene). Names were converted to human gene symbols, whatever the organism studied; row order is not kept.

Genes (912): ABLIM1, ABLIM3, ACTL6A, ACTL6B, ADNP, ADRB2, AFDN, AGO4, AHR, AJUBA, ALX3, ALX4, ANKRD1, APBB1, AR, ARID1B, ARID2, ARID3A, ARID4A, ARID4B, ARID5A, ARID5B, ARNT, ARNT2, ARX, ASAP1, ASB2, ASCL4, ASF1A, ASF1B, ASH1L, ASH2L, ASIP, ATF1, ATF3, ATF4, ATF6, ATF6B, ATF7, ATF7IP, ATF7IP2, ATOH1, ATOH7, ATOH8, ATRX, BACH1, BACH2, BARHL1, BARX1, BATF, BAZ1B, BAZ2A, BBX, BCL3, BCL6, BCLAF1, BHLHE22, BHLHE23, BHLHE40, BHLHE41, BLZF1, BMAL1, BMAL2, BMP5, BRCA1, BRCA2, BRD7, BRD8, BTAF1, BTF3, BTG2, CBFA2T2, CBFA2T3, CBFB, CBX3, CBX5, CBX6, CBX7, CBX8, CCNDBP1, CCNK, CCNT1, CCNT2, CDC42SE1, CDK7, CDK9, CDKN1A, CDKN1C, CDX1, CDX4, CDYL2, CEBPA, CEBPB, CEBPD, CEBPE, CEBPG, CERS5, CFDP1, CHAF1A, CHAF1B, CHD1L, CHD2, CHD3, CHD4, CHD6, CHD7, CHD8, CHD9, CHORDC1, CHRDL2, CIAO1, CIC, CILP, CITED1, CITED2, CLOCK, CNOT2, CNOT3, CNOT8, CREB1, CREB3, CREB3L1, CREB3L2, CREB5, CREBL2, CREG1, CREM, CRHR1, CRK, CRX, CSRP1, CSRP2, CSRP3, CTCF, CTDSP1, CTDSPL, CTNNA1, CTNNBIP1, CTNND2, CUX1, CUX2, DACH1, DAPK3, DBP, DCBLD2, DDIT3, DDX20, DENND4A, DLX4, DLX5, DLX6, DMAP1, DMBX1, DMRT1, DMRT2, DMRTA2, DMRTB1, DNMT1, DNMT3A, DNMT3B, DOP1B, DOT1L, DR1, E2F1, E2F2, E2F3, E2F6, E2F7, E4F1, EBF1, EBF2, EED, EGR1, EGR4, EHF, EHMT1, ELF2, ELF3, ELF4, ELF5, ELK1, ELK3, ELK4, ELL2, ELL3, ELOA, ELOB, ELP1, EMSY, EMX2, ENG, EP300, EP400, EPAS1, EPC1, EPC2, ERCC3, ERCC6, ERG, ESR1, ESRRA, ESRRB, ETS1, ETS2, ETV1, ETV2, ETV3, ETV4, ETV6, EVX1, EYA2, EYA3, EZH1, EZH2, FHL1, FHL3, FLI1, FOS, FOSB, FOSL2, FOXA3, FOXC2, FOXD1, FOXD2, FOXD3, FOXF1, FOXF2, FOXH1, FOXI1, FOXJ1, FOXJ2, FOXJ3, FOXK2, FOXL1, FOXL2, FOXM1, FOXN2, FOXN3, FOXO1, FOXO3, FOXO4, FOXP1, FOXP3, FOXP4, FOXQ1, FOXS1, FRZB, FST, FSTL1, FSTL3, FSTL4, FUBP1, FUBP3, GABPB2, GATA2, GATA3, GATA4, GATA5, GATA6, GBX2, GCFC2, GFI1B, GLI2, GLI3, GLIS1, GMEB1, GRIP1, GSX1, GTF2A1, GTF2A2, GTF2B, GTF2E1, GTF2E2, GTF2F1, GTF2F2, GTF2H1, GTF2H4, GTF2I, GTF2IRD1, HAND1, HAT1, HBP1, HCFC2, HDAC1, HDAC10, HDAC11, HDAC2, HDAC3, HDAC4, HDAC5, HDAC6, HDAC9, HELLS, HEMK1, HES4, HES6, HESX1, HEY1, HEY2, HEYL, HHEX, HIF1A, HIP1, HIRA, HIRIP3, HIVEP2, HLF, HLTF, HMG20A, HMGA1, HMGB1, HMGB2, HMGN1, HMX2, HNF4A, HNRNPD, HOMER2, HOMEZ, HOXA1, HOXA2, HOXA3, HOXA4, HOXB1, HOXB13, HOXB2, HOXB3, HOXB4, HOXB5, HOXB6, HOXB7, HOXC10, HOXC13, HOXC4, HOXC6, HOXC8, HOXC9, HOXD10, HOXD11, HOXD13, HOXD3, HOXD4, HOXD9, HSBP1, HSF4, HTATIP2, HTATSF1, ID1, ID2, ID3, ID4, IFRD1, IKZF2, IKZF4, IKZF5, ILDR2, ILF2, ING3, INHBA, INSM1, INSM2, IRF2, IRF3, IRF4, IRF5, IRF6, IRF9, IRS4, IRX3, IRX4, IRX5, IRX6, ISL2, JADE1, JARID2, JMJD1C, JUN, JUNB, JUND, KAT2B, KAT5, KAT6A, KAT6B, KAT7, KAT8, KCNJ5, KDM2A, KDM2B, KDM3A, KDM3B, KDM4B, KDM4C, KDM4D, KDM5B, KLF12, KLF13, KLF15, KLF16, KLF5, KLF7, KMT2A, KMT2C, KMT5C, L3MBTL1, L3MBTL2, L3MBTL4, LASP1, LDB1, LHX4, LHX6, LIMD1, LIMS1, LITAF, LMCD1, LMO1, LMO2, LMO3, LMO4, LMO7, LMX1B, LPP, LPXN, LRRFIP1, LYL1, LZTFL1, LZTS1, MACROH2A1, MACROH2A2, MAFB, MAFF, MAFG, MAFK, MAL, MAML1, MAML2, MAP3K12, MAPK8IP1, MAX, MBD1, MBD2, MBD3, MBD4, MCM10, MDC1, MDFI, MDM2, MDM4, MECOM, MECP2, MED1, MED15, MED21, MED4, MEF2A, MEF2B, MEF2C, MEIS1, MEIS2, MEIS3, MEN1, MEOX1, MEOX2, MIB1, MID1, MIER2, MIS18BP1, MITF, MKX, MLLT1, MLLT10, MLX, MORF4L1, MORF4L2, MRGBP, MRTFB, MSI1, MSL3, MSTN, MSX1, MSX2, MTA2, MTF1, MUC1, MXD3, MXD4, MXI1, MYBL1, MYBL2, MYC, MYCBP, MYCL, MYEF2, MYF5, MYF6, MYO6, MYOD1, MYOG, MYT1, MZF1, NAB1, NAB2, NANOG, NCOA1, NCOA2, NCOA6, NCOR1, NCOR2, NEDD8, NET1, NEUROD4, NFAT5, NFATC1, NFATC2, NFATC3, NFATC4, NFE2, NFE2L1, NFE2L2, NFE2L3, NFIA, NFIB, NFIC, NFIL3, NFIX, NFKB2, NFKBIA, NFKBIE, NFRKB, NFX1, NFYA, NFYC, NIPBL, NKX2-8, NKX3-1, NKX6-1, NME2, NOTCH1, NOTCH2, NOTCH3, NOTCH4, NPAS1, NPAS2, NPAS3, NR1D2, NR1H2, NR1H3, NR1I2, NR2C1, NR2C2, NR2F1, NR2F6, NR3C1, NR3C2, NR4A1, NR4A2, NR4A3, NR5A1, NR5A2, NR6A1, NRF1, NRIP1, NRL, NT5C2, NTF3, NUCB2, NUFIP1, OLIG1, OLIG2, OLIG3, ONECUT2, OTP, OVOL1, PADI4, PARG, PATZ1, PAWR, PAX1, PAX4, PAX5, PAX7, PAX8, PBX1, PBX2, PBX3, PBX4, PC, PDLIM1, PDLIM3, PDLIM4, PDLIM7, PDX1, PER1, PFN1, PGR, PHC2, PHF2, PHOX2A, PIAS2, PIAS4, PIR, PITPNC1, PITX1, PITX2, PITX3, PKNOX1, PKNOX2, PLAGL1, PLAGL2, PMF1, PML, POLR2A, POLR2I, POU1F1, POU2F1, POU2F3, POU3F3, POU5F1, POU6F1, PPARA, PPARD, PPARG, PPARGC1A, PPRC1, PRDM1, PRDM12, PRDM15, PRDM2, PRDM4, PREB, PRICKLE1, PRICKLE2, PRICKLE3, PRICKLE4, PRKAR1A, PROK2, PROX1, PRRX1, PTTG1, PURA, PURB, RAD54L, RAP1GDS1, RARA, RARB, RARG, RB1, RBBP7, RBL1, RBL2, RBM14, RBPJL, RCBTB1, RCHY1, RCOR1, RCOR3, RELA, RELB, REST, RFX1, RFX2, RFX3, RFX5, RFXANK, RFXAP, RING1, RNF14, RNF20, RNF4, RNF40, RORA, RORC, RREB1, RUNX1, RUNX2, RUNX3, RXRA, RXRB, RXRG, RYBP, SAFB, SAP18, SAP30, SATB1, SBNO1, SCAND1, SCMH1, SERPINH1, SERTAD2, SET, SETDB2, SETMAR, SFMBT1, SHOX2, SIN3A, SIRT1, SIRT2, SIRT4, SIRT5, SIRT6, SIRT7, SIX1, SIX2, SIX3, SIX4, SIX5, SIX6, SKIL, SLA2, SLBP, SMAD1, SMAD2, SMAD3, SMAD4, SMAD6, SMAD7, SMAD9, SMARCA1, SMARCA4, SMARCA5, SMARCAD1, SMARCAL1, SMARCB1, SMARCC2, SMARCD2, SMARCD3, SMARCE1, SMOC2, SMYD1, SMYD3, SNAI1, SNAI2, SNAPC1, SNAPC2, SNAPC3, SNAPC5, SNW1, SOD2, SOX10, SOX11, SOX12, SOX14, SOX17, SOX18, SOX2, SOX4, SOX6, SOX7, SOX8, SP1, SP2, SP3, SP4, SP6, SP7, SPDEF, SQSTM1, SREBF2, SRF, SSRP1, STAT1, STAT2, STAT3, STAT4, STAT5A, STAT5B, SUPT16H, SUPT4H1, SUV39H1, SUV39H2, TADA2A, TADA3, TAF1, TAF1A, TAF2, TAF5, TAF6L, TAF7, TAF9, TAL1, TARBP1, TARBP2, TARDBP, TBL1XR1, TBP, TBR1, TBX10, TBX15, TBX18, TBX19, TBX2, TBX3, TBX4, TBX5, TCEAL1, TCERG1, TCF12, TCF15, TCF20, TCF3, TCF4, TCF7, TCF7L1, TCF7L2, TCFL5, TDP1, TEAD1, TEAD2, TEAD3, TEF, TFAM, TFB1M, TFB2M, TFCP2, TFCP2L1, TFDP1, TFDP2, TFE3, TFEB, TFEC, TGFB1, TGFB1I1, TGIF2, THRA, THRB, TIAL1, TLE1, TLE5, TLK1, TLK2, TLX1, TLX2, TMF1, TNF, TNFRSF1A, TOP2A, TOP2B, TOX2, TOX4, TP53, TP63, TRAF4, TRDMT1, TRERF1, TRIM10, TRIM28, TRIM54, TRPS1, TRRAP, TSHZ1, TSPYL2, TTF1, TWIST1, TWIST2, UBN1, UBP1, UBTF, UHRF1, URI1, USF1, USF2, USP6, VAV1, VAX2, VDR, VEGFA, VEZF1, VGLL1, VHL, VPS72, WDHD1, XBP1, YAF2, YAP1, YBX1, YBX3, YEATS4, ZBTB14, ZBTB16, ZBTB18, ZEB1, ZEB2, ZFAT, ZFHX2, ZFHX3, ZFHX4, ZFP36, ZFP36L1, ZFP36L2, ZFPM1, ZFPM2, ZHX1, ZHX2, ZHX3, ZNF136, ZNF143, ZNF148, ZNF174, ZNF177, ZNF185, ZNF189, ZNF202, ZNF217, ZNF239, ZNF254, ZNF263, ZNF281, ZNF287, ZNF354A, ZNF367, ZNF398, ZNF423, ZNF541, ZNF76
Column: pcbi.1000382.s003.xls-DE_and_RIF_scores-AATF
Caption: (Table S1). Of these 11,057 genes 920 were deemed to be gene expression regulators (**Table S2**)  The list of the transcriptional regulators (column 1) with their DE (column 2) and their combined, averaged RIF scores from Eq4 and Eq5 (column 3).(0.09 MB XLS)  Click here for additional data file

Genes (913): AATF, ABLIM1, ABLIM3, ACTL6A, ACTL6B, ADNP, ADRB2, AFDN, AGO4, AHR, AJUBA, ALX3, ALX4, ANKRD1, APBB1, AR, ARID1B, ARID2, ARID3A, ARID4A, ARID4B, ARID5A, ARID5B, ARNT, ARNT2, ARX, ASAP1, ASB2, ASCL4, ASF1A, ASF1B, ASH1L, ASH2L, ASIP, ATF1, ATF3, ATF4, ATF6, ATF6B, ATF7, ATF7IP, ATF7IP2, ATOH1, ATOH7, ATOH8, ATRX, BACH1, BACH2, BARHL1, BARX1, BATF, BAZ1B, BAZ2A, BBX, BCL3, BCL6, BCLAF1, BHLHE22, BHLHE23, BHLHE40, BHLHE41, BLZF1, BMAL1, BMAL2, BMP5, BRCA1, BRCA2, BRD7, BRD8, BTAF1, BTF3, BTG2, CBFA2T2, CBFA2T3, CBFB, CBX3, CBX5, CBX6, CBX7, CBX8, CCNDBP1, CCNK, CCNT1, CCNT2, CDC42SE1, CDK7, CDK9, CDKN1A, CDKN1C, CDX1, CDX4, CDYL2, CEBPA, CEBPB, CEBPD, CEBPE, CEBPG, CERS5, CFDP1, CHAF1A, CHAF1B, CHD1L, CHD2, CHD3, CHD4, CHD6, CHD7, CHD8, CHD9, CHORDC1, CHRDL2, CIAO1, CIC, CILP, CITED1, CITED2, CLOCK, CNOT2, CNOT3, CNOT8, CREB1, CREB3, CREB3L1, CREB3L2, CREB5, CREBL2, CREG1, CREM, CRHR1, CRK, CRX, CSRP1, CSRP2, CSRP3, CTCF, CTDSP1, CTDSPL, CTNNA1, CTNNBIP1, CTNND2, CUX1, CUX2, DACH1, DAPK3, DBP, DCBLD2, DDIT3, DDX20, DENND4A, DLX4, DLX5, DLX6, DMAP1, DMBX1, DMRT1, DMRT2, DMRTA2, DMRTB1, DNMT1, DNMT3A, DNMT3B, DOP1B, DOT1L, DR1, E2F1, E2F2, E2F3, E2F6, E2F7, E4F1, EBF1, EBF2, EED, EGR1, EGR4, EHF, EHMT1, ELF2, ELF3, ELF4, ELF5, ELK1, ELK3, ELK4, ELL2, ELL3, ELOA, ELOB, ELP1, EMSY, EMX2, ENG, EP300, EP400, EPAS1, EPC1, EPC2, ERCC3, ERCC6, ERG, ESR1, ESRRA, ESRRB, ETS1, ETS2, ETV1, ETV2, ETV3, ETV4, ETV6, EVX1, EYA2, EYA3, EZH1, EZH2, FHL1, FHL3, FLI1, FOS, FOSB, FOSL2, FOXA3, FOXC2, FOXD1, FOXD2, FOXD3, FOXF1, FOXF2, FOXH1, FOXI1, FOXJ1, FOXJ2, FOXJ3, FOXK2, FOXL1, FOXL2, FOXM1, FOXN2, FOXN3, FOXO1, FOXO3, FOXO4, FOXP1, FOXP3, FOXP4, FOXQ1, FOXS1, FRZB, FST, FSTL1, FSTL3, FSTL4, FUBP1, FUBP3, GABPB2, GATA2, GATA3, GATA4, GATA5, GATA6, GBX2, GCFC2, GFI1B, GLI2, GLI3, GLIS1, GMEB1, GRIP1, GSX1, GTF2A1, GTF2A2, GTF2B, GTF2E1, GTF2E2, GTF2F1, GTF2F2, GTF2H1, GTF2H4, GTF2I, GTF2IRD1, HAND1, HAT1, HBP1, HCFC2, HDAC1, HDAC10, HDAC11, HDAC2, HDAC3, HDAC4, HDAC5, HDAC6, HDAC9, HELLS, HEMK1, HES4, HES6, HESX1, HEY1, HEY2, HEYL, HHEX, HIF1A, HIP1, HIRA, HIRIP3, HIVEP2, HLF, HLTF, HMG20A, HMGA1, HMGB1, HMGB2, HMGN1, HMX2, HNF4A, HNRNPD, HOMER2, HOMEZ, HOXA1, HOXA2, HOXA3, HOXA4, HOXB1, HOXB13, HOXB2, HOXB3, HOXB4, HOXB5, HOXB6, HOXB7, HOXC10, HOXC13, HOXC4, HOXC6, HOXC8, HOXC9, HOXD10, HOXD11, HOXD13, HOXD3, HOXD4, HOXD9, HSBP1, HSF4, HTATIP2, HTATSF1, ID1, ID2, ID3, ID4, IFRD1, IKZF2, IKZF4, IKZF5, ILDR2, ILF2, ING3, INHBA, INSM1, INSM2, IRF2, IRF3, IRF4, IRF5, IRF6, IRF9, IRS4, IRX3, IRX4, IRX5, IRX6, ISL2, JADE1, JARID2, JMJD1C, JUN, JUNB, JUND, KAT2B, KAT5, KAT6A, KAT6B, KAT7, KAT8, KCNJ5, KDM2A, KDM2B, KDM3A, KDM3B, KDM4B, KDM4C, KDM4D, KDM5B, KLF12, KLF13, KLF15, KLF16, KLF5, KLF7, KMT2A, KMT2C, KMT5C, L3MBTL1, L3MBTL2, L3MBTL4, LASP1, LDB1, LHX4, LHX6, LIMD1, LIMS1, LITAF, LMCD1, LMO1, LMO2, LMO3, LMO4, LMO7, LMX1B, LPP, LPXN, LRRFIP1, LYL1, LZTFL1, LZTS1, MACROH2A1, MACROH2A2, MAFB, MAFF, MAFG, MAFK, MAL, MAML1, MAML2, MAP3K12, MAPK8IP1, MAX, MBD1, MBD2, MBD3, MBD4, MCM10, MDC1, MDFI, MDM2, MDM4, MECOM, MECP2, MED1, MED15, MED21, MED4, MEF2A, MEF2B, MEF2C, MEIS1, MEIS2, MEIS3, MEN1, MEOX1, MEOX2, MIB1, MID1, MIER2, MIS18BP1, MITF, MKX, MLLT1, MLLT10, MLX, MORF4L1, MORF4L2, MRGBP, MRTFB, MSI1, MSL3, MSTN, MSX1, MSX2, MTA2, MTF1, MUC1, MXD3, MXD4, MXI1, MYBL1, MYBL2, MYC, MYCBP, MYCL, MYEF2, MYF5, MYF6, MYO6, MYOD1, MYOG, MYT1, MZF1, NAB1, NAB2, NANOG, NCOA1, NCOA2, NCOA6, NCOR1, NCOR2, NEDD8, NET1, NEUROD4, NFAT5, NFATC1, NFATC2, NFATC3, NFATC4, NFE2, NFE2L1, NFE2L2, NFE2L3, NFIA, NFIB, NFIC, NFIL3, NFIX, NFKB2, NFKBIA, NFKBIE, NFRKB, NFX1, NFYA, NFYC, NIPBL, NKX2-8, NKX3-1, NKX6-1, NME2, NOTCH1, NOTCH2, NOTCH3, NOTCH4, NPAS1, NPAS2, NPAS3, NR1D2, NR1H2, NR1H3, NR1I2, NR2C1, NR2C2, NR2F1, NR2F6, NR3C1, NR3C2, NR4A1, NR4A2, NR4A3, NR5A1, NR5A2, NR6A1, NRF1, NRIP1, NRL, NT5C2, NTF3, NUCB2, NUFIP1, OLIG1, OLIG2, OLIG3, ONECUT2, OTP, OVOL1, PADI4, PARG, PATZ1, PAWR, PAX1, PAX4, PAX5, PAX7, PAX8, PBX1, PBX2, PBX3, PBX4, PC, PDLIM1, PDLIM3, PDLIM4, PDLIM7, PDX1, PER1, PFN1, PGR, PHC2, PHF2, PHOX2A, PIAS2, PIAS4, PIR, PITPNC1, PITX1, PITX2, PITX3, PKNOX1, PKNOX2, PLAGL1, PLAGL2, PMF1, PML, POLR2A, POLR2I, POU1F1, POU2F1, POU2F3, POU3F3, POU5F1, POU6F1, PPARA, PPARD, PPARG, PPARGC1A, PPRC1, PRDM1, PRDM12, PRDM15, PRDM2, PRDM4, PREB, PRICKLE1, PRICKLE2, PRICKLE3, PRICKLE4, PRKAR1A, PROK2, PROX1, PRRX1, PTTG1, PURA, PURB, RAD54L, RAP1GDS1, RARA, RARB, RARG, RB1, RBBP7, RBL1, RBL2, RBM14, RBPJL, RCBTB1, RCHY1, RCOR1, RCOR3, RELA, RELB, REST, RFX1, RFX2, RFX3, RFX5, RFXANK, RFXAP, RING1, RNF14, RNF20, RNF4, RNF40, RORA, RORC, RREB1, RUNX1, RUNX2, RUNX3, RXRA, RXRB, RXRG, RYBP, SAFB, SAP18, SAP30, SATB1, SBNO1, SCAND1, SCMH1, SERPINH1, SERTAD2, SET, SETDB2, SETMAR, SFMBT1, SHOX2, SIN3A, SIRT1, SIRT2, SIRT4, SIRT5, SIRT6, SIRT7, SIX1, SIX2, SIX3, SIX4, SIX5, SIX6, SKIL, SLA2, SLBP, SMAD1, SMAD2, SMAD3, SMAD4, SMAD6, SMAD7, SMAD9, SMARCA1, SMARCA4, SMARCA5, SMARCAD1, SMARCAL1, SMARCB1, SMARCC2, SMARCD2, SMARCD3, SMARCE1, SMOC2, SMYD1, SMYD3, SNAI1, SNAI2, SNAPC1, SNAPC2, SNAPC3, SNAPC5, SNW1, SOD2, SOX10, SOX11, SOX12, SOX14, SOX17, SOX18, SOX2, SOX4, SOX6, SOX7, SOX8, SP1, SP2, SP3, SP4, SP6, SP7, SPDEF, SQSTM1, SREBF2, SRF, SSRP1, STAT1, STAT2, STAT3, STAT4, STAT5A, STAT5B, SUPT16H, SUPT4H1, SUV39H1, SUV39H2, TADA2A, TADA3, TAF1, TAF1A, TAF2, TAF5, TAF6L, TAF7, TAF9, TAL1, TARBP1, TARBP2, TARDBP, TBL1XR1, TBP, TBR1, TBX10, TBX15, TBX18, TBX19, TBX2, TBX3, TBX4, TBX5, TCEAL1, TCERG1, TCF12, TCF15, TCF20, TCF3, TCF4, TCF7, TCF7L1, TCF7L2, TCFL5, TDP1, TEAD1, TEAD2, TEAD3, TEF, TFAM, TFB1M, TFB2M, TFCP2, TFCP2L1, TFDP1, TFDP2, TFE3, TFEB, TFEC, TGFB1, TGFB1I1, TGIF2, THRA, THRB, TIAL1, TLE1, TLE5, TLK1, TLK2, TLX1, TLX2, TMF1, TNF, TNFRSF1A, TOP2A, TOP2B, TOX2, TOX4, TP53, TP63, TRAF4, TRDMT1, TRERF1, TRIM10, TRIM28, TRIM54, TRPS1, TRRAP, TSHZ1, TSPYL2, TTF1, TWIST1, TWIST2, UBN1, UBP1, UBTF, UHRF1, URI1, USF1, USF2, USP6, VAV1, VAX2, VDR, VEGFA, VEZF1, VGLL1, VHL, VPS72, WDHD1, XBP1, YAF2, YAP1, YBX1, YBX3, YEATS4, ZBTB14, ZBTB16, ZBTB18, ZEB1, ZEB2, ZFAT, ZFHX2, ZFHX3, ZFHX4, ZFP36, ZFP36L1, ZFP36L2, ZFPM1, ZFPM2, ZHX1, ZHX2, ZHX3, ZNF136, ZNF143, ZNF148, ZNF174, ZNF177, ZNF185, ZNF189, ZNF202, ZNF217, ZNF239, ZNF254, ZNF263, ZNF281, ZNF287, ZNF354A, ZNF367, ZNF398, ZNF423, ZNF541, ZNF76
Column: pcbi.1000382.s004.xls-TF_vs_DE_920x85-TF
Caption: values for the 920 regulators (in rows) and the 85 DE genes (in columns) (**Table S3**)  The differential wiring arrangements (Piedmontese coexpression minus Wagyu coexpression) for the 920 regulators versus the 85 DE genes.(1.39 MB XLS)  Click here for additional data file

Paper: PMC2671163
